Paper: PMC8211847
Source: Rummagene, which extracts columns of genes from supplementary tables. Genes are given as human symbols even where the study used another organism, and not in the table's order.

Column: 41467_2021_24110_MOESM9_ESM.xlsx-Fig_5b-Fig_5b
Genes (6): ADAM12, ASPN, COL11A1, COMP, NREP, POSTN

Column: 41467_2021_24110_MOESM4_ESM.xlsx-secretory_reticular_fib-genes
Caption: mesenchymal fibroblasts. We identified skeletal system development, ossification, and osteoblast differentiation-associated genes, such as COL**1**  Supplementary Data 1
Genes (322): A1BG, ABCA8, ABCC9, ACKR3, ADAM12, ADH1B, ADIRF, ADM, AGTR1, AHNAK, AKR1C1, ALKAL2, ANGPTL1, ANGPTL5, AOX1, APCDD1, APLP2, APOD, APOE, AQP1, ARL4C, ARL6IP5, ASIP, ATF3, BBLN, BDKRB1, BGN, BHLHE40, BMP1, C12orf75, C16orf89, C1QTNF3, C1QTNF4, C1QTNF6, C1R, C1S, C3, CADM3, CARHSP1, CCN1, CD81, CDH11, CDKN1A, CDKN1C, CEBPD, CERCAM, CES1, CFD, CHPF, CHRDL1, CILP, CKAP4, CKB, CLEC11A, CLEC3B, CLU, COL14A1, COL15A1, COL16A1, COL18A1, COL1A1, COL1A2, COL3A1, COL5A1, COL5A2, COL6A1, COL6A2, COLEC12, COMT, COPZ2, CORIN, CPB1, CPVL, CPXM1, CREG1, CRYAB, CSRP2, CSTB, CTHRC1, CTSD, CTSH, CTSL, CXCL1, CXCL14, CXCL2, CXCL3, CYB5A, CYB5R3, CYCS, DBI, DCN, DDAH2, DHRS3, DKK3, DNAJB1, DUSP1, ECM1, EDIL3, EFEMP1, EGR1, EIF4A3, ELN, EMID1, ENAH, ENPP2, EPHX1, F10, FABP5, FAM180B, FAP, FBLN1, FBLN5, FBN1, FCGRT, FEZ1, FGL2, FKBP9, FN1, FNDC1, FOS, FOSB, FRMD6, GADD45B, GADD45G, GEM, GFRA1, GJA1, GOLM1, GPX3, GSN, GSTM3, GUCY1A1, H2AJ, HCFC1R1, HES4, HIF1A, HLA-C, HMCN1, HMGN1, HMGN2, HMOX1, HPGD, HSP90AA1, HSP90AB1, HSPA1A, HSPA1B, HSPB1, HTRA1, ICAM1, ID3, IER2, IER3, IER5L, IFI27, IFITM3, IGF1, IGFBP4, IGFBP5, IGFBP7, IGSF10, IL6, INSIG1, ITGB1BP1, ITM2A, JUNB, KCNE4, KCNK15, KHDRBS3, KLF2, KLF4, LAMC1, LEPR, LGALS1, LHFPL6, LMAN2, LOXL1, LRP1, LRRC15, LRRC17, LRRN4CL, LTBP4, LUM, MAFB, MAFF, MARCKS, MASP1, MDK, METRN, MFAP2, MFAP5, MFGE8, MGST1, MMP11, MMP23B, MRPS6, MT-ND3, MT-ND4L, MT-ND5, MT1E, MT1M, MT1X, MT2A, MXRA5, MXRA7, MYADM, MYC, MYL12A, NAMPT, NBL1, NR4A1, NR4A2, NREP, NRP1, NT5E, NTRK2, NUCB1, NUPR1, OGN, OLFM2, OLFML2B, OLFML3, OSER1, OSTC, P4HA2, PALLD, PCSK1N, PDGFRL, PDLIM4, PHACTR2, PI16, PLA2G2A, PLAGL1, PLD3, PLIN2, PLPP3, PLSCR4, PLXDC1, PMEPA1, POLR1F, PRSS23, PTGER3, PTK7, PTX3, RAB13, RAB31, RACK1, RALA, RAP1B, RASD1, RBM3, RGS3, RNH1, RPL13A, RPLP0, RPS2, RPS26, RPS27L, RRAD, S100A4, SAMHD1, SCARA5, SDC1, SEC61G, SELENOK, SELENOP, SERPINE2, SERPINF1, SERPING1, SERPINI1, SFRP1, SFRP2, SFRP4, SH3PXD2A, SIGIRR, SLC5A3, SLIT3, SMOC2, SOD3, SOX4, SPARC, SPARCL1, SPATS2L, SPON2, STEAP4, STOM, SUB1, SULF2, SVEP1, TCEAL7, TGFBR2, THBS1, THBS4, THY1, TLE4, TMBIM6, TMEM119, TMEM167A, TMEM176A, TMEM176B, TMT1A, TNC, TNFAIP2, TNFRSF12A, TNXB, TPM1, TPM2, TSC22D1, TSPAN13, TTC3, TWIST1, UAP1, UBC, UGP2, VASN, VCAN, VIM, VSIR, WNT11, YBX1, YME1L1, ZFP36, ZNF331

Column: 41467_2021_24110_MOESM4_ESM.xlsx-secretory_papillary_fib-genes
Caption: mesenchymal fibroblasts. We identified skeletal system development, ossification, and osteoblast differentiation-associated genes, such as COL**1**  Supplementary Data 1
Genes (173): A1BG, ABCA8, ACTB, ANGPTL1, ANGPTL2, APOC1, APOD, APOE, ARL4C, BASP1, BDKRB1, BIRC3, C12orf75, C1QTNF6, CCDC80, CCL2, CCN1, CCN5, CD81, CEBPD, CERCAM, CFD, CFH, CILP, CKB, CLEC3B, CLU, COL14A1, COL16A1, COL18A1, COL1A1, COL1A2, COL3A1, COL5A1, COL5A2, COL6A2, COL6A3, COL6A6, COPZ2, CPXM1, CRYAB, CSGALNACT1, CTHRC1, CTSC, CTSH, CXCL1, CXCL14, DCD, DCN, DDIT4, DIO2, DNAJA1, DNAJB1, DPT, DUSP1, EEF1B2, EIF4A3, ELN, ENAH, ENHO, F13A1, FBLN1, FCGRT, FST, FSTL1, GADD45G, GREM1, GSN, GUCY1A1, H2AZ1, HES4, HIF1A, HLA-A, HLA-B, HLA-C, HLA-F, HMCN1, HMOX1, HS3ST6, HSP90AA1, HSP90AB1, HSPA1A, HSPA1B, HSPA8, HSPB1, HSPE1, HTRA1, IER2, IER5L, IFI27, IFITM2, IGFBP3, IGFBP5, IGFBP6, IL11RA, IL1R1, IL6, JUNB, KDELR2, KDELR3, KHDRBS3, KLF2, KLF9, LTBP4, MDK, METRN, MMP2, MMP23B, MT-CO1, MT-ND3, MT-ND4L, MXRA7, MYL12A, NFATC2, NFIB, NPTX2, NR4A1, NREP, OSTC, P2RY14, PDGFRL, PERP, PHACTR2, PI16, PLAGL1, PLEKHH2, POLR1F, POSTN, PPIC, PRELP, PRSS23, PTGDS, PTN, RACK1, RASD1, RGS16, RPL13A, RPL14, RPL23, RPL23A, RPL27A, RPL30, RPL31, RPL37A, RPL38, RPS20, RPS25, RPS26, RPS3, RPS4X, SAP18, SEC61G, SFRP1, SFRP2, SNAI1, SOD3, SPARC, STEAP1, SVIL, TCIM, THBS2, THY1, TMEM176B, TPM4, TSPAN13, TSPO, VCAN, VIM, WNT11, WTAP, XBP1, YME1L1, ZFP36

Column: 41467_2021_24110_MOESM4_ESM.xlsx-pro-inflammatory_fib-genes
Caption: mesenchymal fibroblasts. We identified skeletal system development, ossification, and osteoblast differentiation-associated genes, such as COL**1**  Supplementary Data 1
Genes (248): A1BG, A2M, ABL2, ACTB, ADAMTS2, ADM, AEBP1, AHR, ANGPTL1, ANGPTL2, APOD, APOE, AQP1, ARL4C, ASPN, ATP1B3, BASP1, BGN, BICC1, BMP1, C12orf75, C1QTNF6, CALD1, CALU, CCDC146, CCDC80, CCL2, CCN1, CCN2, CCN5, CD81, CDH11, CEBPD, CERCAM, CFD, CFH, CISD1, CKAP4, CKB, CLEC11A, COL14A1, COL15A1, COL18A1, COL1A1, COL1A2, COL3A1, COL5A1, COL5A2, COL5A3, COL6A1, COL6A2, COL6A3, COMP, COPZ2, CPE, CPXM1, CRYAB, CSGALNACT1, CST3, CTHRC1, CTSK, CXCL1, CXCL14, CYP1B1, DAB2, DCD, DIO2, DNAJB1, DPT, ECM1, EDNRB, EEF1B2, EIF3F, EIF4A3, ELN, ENAH, ENHO, EPAS1, F10, FAP, FAU, FBN1, FMO1, FN1, FRMD6, FRZB, FSTL1, GADD45G, GASK1B, GEM, GOLM1, GPC3, GPX3, GSN, GUCY1A1, H2AZ1, HES4, HLA-B, HMOX1, HNRNPA1, HSP90AB1, HSP90B1, HSPA1A, HSPA1B, HSPB1, HTRA1, HTRA3, ID1, IFI27, IGFBP3, IL11RA, IL1R1, JUNB, KDELR2, KDELR3, KHDRBS3, LUM, MAP1B, MAP4K4, MDK, MFAP5, MMP2, MMP23B, MRC2, MT-ND3, MT2A, MXRA5, MYC, NACA, NBL1, NFIB, NFKBIA, NGFR, NOP53, NR4A1, NREP, OAF, OLFML2B, OLFML3, OSTC, P2RY14, PALLD, PCOLCE, PDGFRL, PHACTR2, PI16, PLAU, PLEKHH2, PLXDC1, POLR1F, POSTN, PPIC, PRSS23, PTGFRN, PTMA, PTN, PTP4A2, RAB2A, RAB31, RACK1, RAMP2, RASAL2, RASD1, RGS16, RPL10A, RPL11, RPL12, RPL13, RPL13A, RPL14, RPL15, RPL17, RPL18, RPL18A, RPL19, RPL23, RPL23A, RPL24, RPL27, RPL27A, RPL28, RPL29, RPL3, RPL30, RPL31, RPL32, RPL35, RPL36A, RPL37A, RPL38, RPL5, RPL6, RPL7A, RPL8, RPL9, RPLP0, RPS10, RPS12, RPS13, RPS14, RPS15, RPS16, RPS18, RPS19, RPS2, RPS20, RPS21, RPS25, RPS26, RPS29, RPS3, RPS4X, RPS5, RPS6, RPS7, RPS9, RPSA, RRBP1, S100A4, SEC61G, SELENOP, SERPINE2, SERPINF1, SERPINH1, SFRP2, SFRP4, SLC25A6, SMOC2, SPARC, SPATS2L, SPON2, SULF2, SYTL2, THBS2, THBS4, THY1, TIMP2, TLE4, TMEM119, TMEM167A, TMEM176B, TPM1, TSHZ2, TTC3, VCAN, VIM, ZFP36, ZNF331

Column: 41467_2021_24110_MOESM4_ESM.xlsx-mesenchymal_fib-genes
Caption: mesenchymal fibroblasts. We identified skeletal system development, ossification, and osteoblast differentiation-associated genes, such as COL**1**  Supplementary Data 1
Genes (732): A1BG, ABCA6, ABCA8, ABCC9, ABHD14A, ABRACL, ACAN, ACKR3, ACTB, ACTN1, ACTN4, ADA, ADAM12, ADAMTS14, ADAMTS2, ADAMTS6, ADD3, ADGRA2, ADH1B, ADH5, ADI1, ADIRF, ADM, AGTR1, AHNAK, AKR1C1, AKR7A2, ALDH1A1, ALDH2, ALKAL2, AMD1, ANG, ANGPTL1, ANGPTL2, ANGPTL4, ANGPTL5, ANPEP, ANXA2, AOX1, AP2M1, APCDD1, APLP2, APOD, APOE, AR, ARFGAP1, ARHGAP1, ARHGAP28, ARID5B, ARL4C, ARL6IP1, ARL6IP5, ARMCX1, ASIP, ASPN, ATF3, ATOX1, ATP1B1, ATP5MJ, ATRAID, AVPI1, AXL, B4GALT1, BABAM2, BASP1, BAX, BBLN, BCHE, BGN, BHLHE40, BLVRB, BMP1, BNC2, BRD2, BTG1, BTG2, C12orf75, C15orf61, C1QTNF3, C1QTNF4, C1QTNF6, C1R, C1S, C1orf122, C1orf21, C3, CADM1, CALD1, CAMK2N1, CAPZB, CARHSP1, CAV1, CCDC80, CCL2, CCN1, CCN2, CCN4, CCN5, CCND1, CCNL1, CD34, CD44, CD55, CD59, CD63, CD81, CD9, CDC42EP5, CDH11, CDK6, CDKN1A, CDKN1C, CDKN2A, CDKN2C, CEBPB, CEBPD, CENPP, CERCAM, CERS2, CES1, CFD, CFH, CHD1, CHLSN, CHMP1B, CHPF, CHRDL1, CILP, CILP2, CKAP4, CKB, CLEC11A, CLEC2A, CLEC2B, CLEC3B, CLU, CNN3, COL11A1, COL12A1, COL14A1, COL16A1, COL18A1, COL1A1, COL1A2, COL27A1, COL3A1, COL5A1, COL5A2, COL5A3, COL6A1, COL6A2, COL6A3, COL8A1, COLEC12, COMP, COMT, COPZ2, CORIN, COTL1, COX6C, COX7A2, COX7B, CPB1, CPQ, CPVL, CREB3L1, CREG1, CRIP1, CRISPLD1, CRYAB, CSF1, CSRNP1, CSRP2, CST3, CSTB, CTHRC1, CTSD, CTSF, CTSH, CTSK, CTSL, CXCL1, CXCL12, CXCL14, CXCL2, CXCL3, CYB5A, CYB5R3, CYBRD1, CYCS, DBI, DBP, DCN, DDAH2, DDIT4, DDX24, DDX5, DHRS3, DLG1, DNAJA1, DNAJB1, DPP7, DYNLT1, ECM1, EDIL3, EFEMP1, EGFL6, EGFR, EID1, EIF1, EIF1B, EIF4A2, EIF4A3, EIF5A, ELN, EMID1, EMP1, ENAH, ENPP2, EPHB3, EVL, F10, FABP5, FAM180A, FAM180B, FAP, FBLN1, FBLN2, FBLN5, FCGRT, FEZ1, FGF7, FGFR1, FGL2, FHL1, FIBIN, FKBP11, FKBP5, FKBP9, FN1, FNDC1, FOS, FOSB, FOXP1, FTH1, FXYD1, FXYD5, GABARAPL1, GADD45A, GADD45B, GADD45G, GALNT1, GALNT16, GALNT5, GAPDH, GAS1, GAS6, GASK1B, GDF15, GEM, GFRA1, GJA1, GLA, GLS, GLUL, GNAI1, GOLM1, GPNMB, GPRC5A, GPX3, GPX4, GPX8, GREM1, GSN, GSTM3, GUCY1A1, GUCY1B1, GUSB, GXYLT2, H2AJ, H2AX, H2AZ1, HCFC1R1, HES1, HES4, HEXB, HEXIM1, HIF1A, HLA-A, HLA-C, HLA-E, HMCN1, HMCN2, HMGN1, HMGN2, HMGN3, HMOX1, HOMER3, HPGD, HRCT1, HSP90AA1, HSP90AB1, HSPA1A, HSPA1B, HSPA6, HSPB1, HSPB2, HSPB8, HSPE1, HTRA1, ICAM1, ID1, ID2, ID3, IDH2, IER2, IER3, IER5L, IFI27, IGF1, IGFBP4, IGFBP5, IGSF10, IL1R1, IL6, IL6ST, INAFM1, INHBA, INSIG1, INTS6, IRF1, ISM1, ISOC2, ITGA10, ITGAV, ITGB1, ITGB1BP1, ITIH5, ITM2A, ITM2B, JPT1, JUN, JUNB, JUND, KCNK15, KCNMA1, KDELR2, KDELR3, KDM6B, KHDRBS3, KIAA1217, KLF2, KLF4, KPNA2, LAMB1, LAMC1, LAMP1, LAMP5, LEPR, LEPROT, LGALS1, LGALS3, LGR4, LHFPL6, LIMS1, LMAN1, LOX, LOXL1, LOXL2, LRP1, LRPAP1, LRRC15, LRRC17, LRRC32, LRRC59, LRRFIP1, LRRN1, LRRN3, LRRN4CL, LSM7, LSP1, LTBP1, LTBP4, LUM, MAFB, MAFF, MAP1LC3B, MAP4K4, MARCKS, MASP1, MATN4, MCL1, MDFI, MDK, MEDAG, MEF2D, METRN, METRNL, MFAP2, MFAP5, MFGE8, MGP, MGST1, MICOS10, MIF, MITF, MMP11, MMP14, MMP23B, MRPS6, MSX1, MT-CO2, MT-ND3, MT-ND4, MT-ND4L, MT-ND5, MT1E, MT1M, MT2A, MTSS1, MXRA5, MXRA7, MYADM, MYC, MYCBP2, MYH9, MYL9, MYO1B, NACA, NAGLU, NAMPT, NAV1, NBL1, NEGR1, NEU1, NFIA, NFIL3, NFKBIA, NICOL1, NID2, NME4, NOP53, NOVA1, NPC2, NPDC1, NPTX2, NR3C1, NR4A1, NR4A2, NREP, NRG1, NRP1, NRP2, NT5DC2, NTRK2, NUCB1, NUCB2, NUPR1, OAF, OAZ1, OGN, OLFM1, OLFM2, OLFML1, OLFML2B, OMD, OSER1, OSTC, P3H4, P4HA2, P4HA3, PALLD, PALM, PAM, PAPSS2, PCBD1, PCDH18, PCSK1N, PDGFRB, PDGFRL, PDK4, PDLIM4, PDLIM7, PEBP1, PFN1, PFN2, PHLDA3, PHPT1, PI16, PID1, PIGT, PIK3R1, PKM, PLA2G2A, PLAC9, PLAGL1, PLAU, PLBD1, PLD3, PLIN2, PLOD2, PLPP3, PLPP4, PLSCR4, PLTP, PLXDC2, PMP22, PNRC1, PODN, POLR1F, POLR1H, POSTN, PPDPF, PPFIBP1, PPP1R10, PPP1R14B, PPP1R15A, PPP1R15B, PRCP, PRDX4, PRELP, PROS1, PRSS23, PRXL2A, PSIP1, PTGDS, PTGER3, PTGES, PTGFR, PTGFRN, PTK7, PTN, PTX3, PXDC1, PXDN, PYCR1, QPCT, RAB13, RAB31, RAC3, RACK1, RAI2, RAMP2, RAP1B, RARRES2, RASAL2, RASD1, RBBP6, RBM3, RCN1, RECK, REEP3, REL, RGS16, RGS2, RGS3, RHOC, RNF19A, RNH1, RPL10A, RPL13A, RPL19, RPL23, RPL23A, RPL24, RPL27A, RPL3, RPL31, RPL5, RPL7A, RPS13, RPS16, RPS20, RPS25, RPS26, RPS27L, RPS4X, RPS9, RRAD, RRBP1, RSRP1, RUNX1, RUNX2, S100A10, S100A4, SAMHD1, SAP18, SBDS, SCARA5, SCPEP1, SCX, SDC1, SDCBP, SEC31A, SEC61A1, SEC61G, SELENOK, SELENOP, SEMA3B, SEMA3C, SERINC5, SERPINE2, SERPINF1, SERPING1, SERPINH1, SERPINI1, SERTAD1, SFRP1, SFRP2, SFRP4, SH3BP5, SH3GLB1, SH3PXD2A, SH3PXD2B, SIGIRR, SLC16A3, SLC29A1, SLC2A3, SLC43A3, SLC44A1, SLC5A3, SLIT3, SLPI, SMDT1, SMOC2, SNAI1, SOCS3, SOD1, SOD2, SOD3, SPARC, SPARCL1, SPATS2L, SPHK1, SPON2, SPRY1, SPTBN1, SRA1, SRM, SRPX, SRSF3, SRSF5, SSC5D, SSR1, SSR3, STMP1, STOM, SUB1, SULF1, SULF2, SVEP1, SVIL, SYPL1, SYTL2, TACC1, TAGLN, TANC2, TCEAL7, TENM3, TFPI, TGFB1, TGFB3, TGFBI, TGFBR2, TGFBR3, THBS1, THBS2, THBS4, THY1, TIMP2, TIMP3, TMBIM6, TMED2, TMED4, TMED9, TMEM109, TMEM167A, TMEM176B, TMEM205, TMEM208, TMEM45A, TMEM59, TMT1A, TNC, TNFAIP2, TNFAIP3, TNFRSF12A, TNFRSF14, TNFRSF19, TNFSF12, TNXB, TPI1, TPM1, TPM2, TPM4, TPPP3, TSC22D3, TSHZ2, TSPAN13, TSPAN4, TSPO, TTC3, TTYH3, TUBA1C, TWIST1, TWIST2, TXNIP, TYMP, UAP1, UBC, UQCR10, UQCR11, USP53, VASN, VCAN, VEGFB, VSIR, VSNL1, XG, YBX3, YIF1A, YME1L1, ZBTB20, ZBTB7A, ZC3H12A, ZFAND5, ZFP36, ZFP36L1, ZFP36L2, ZMAT3, ZNF331, ZNF469

Column: 41467_2021_24110_MOESM5_ESM.xlsx-integrate_all_NF_all_KF_fib_mai-genes
Caption: proportion of mesenchymal fibroblasts was significantly increased in keloid compared to normal scar (Fig. **2**)  Supplementary Data 2
Genes (253): ABCA8, ADAM12, ADH1B, ADIRF, ADM, AEBP1, AHNAK, ALKAL2, AMD1, ANGPTL2, APCDD1, APOC1, APOD, APOE, ARC, ARID5B, ARL4C, ASPN, ATF3, ATOX1, B2M, BGN, BRD2, BTG1, BTG2, C11orf96, C1QTNF3, C1QTNF6, C1R, C1S, C3, CAV1, CCL19, CCL2, CCNL1, CD44, CD81, CD9, CDKN1A, CEBPB, CEBPD, CERCAM, CFD, CFH, CHPF, CILP2, CKAP4, CKB, CLEC3B, COL11A1, COL12A1, COL14A1, COL15A1, COL16A1, COL1A1, COL1A2, COL3A1, COL4A1, COL4A2, COL5A1, COL5A2, COL6A1, COL8A1, COMP, COPZ2, CRIP1, CSRP2, CST3, CTHRC1, CTSC, CXCL12, CXCL14, CXCL2, CXCL3, CYBRD1, CYGB, CYP1B1, DCN, DDX5, DIO2, EBF1, EDIL3, EFEMP1, EIF4A3, ELN, EMP1, EPHX1, F10, FABP5, FAP, FGF7, FGL2, FIBIN, FKBP10, FN1, FNDC1, FOS, FOSB, GADD45A, GADD45B, GEM, GGT5, GJA1, GLUL, GOLM1, GSN, GSTM3, GXYLT2, H3-3B, HAS2, HES1, HLA-A, HLA-B, HLA-C, HLA-E, HMCN1, HMOX1, HSP90AB1, HTRA1, ICAM1, ID1, ID2, IER2, IER3, IER5L, IFITM1, IFITM2, IGFBP5, IGFBP7, IL6, IL6ST, INHBA, IRF1, ITIH5, ITM2A, JUNB, KDELR3, KDM6B, KLF2, KLF4, KLF9, KPNA2, LDHA, LGALS1, LRRC15, LTBP4, LUM, MAFF, MARCKS, MDK, MEDAG, MFAP2, MGST1, MIDN, MMP11, MMP14, MMP2, MMP23B, MRPS6, MSX1, MT1A, MT1M, MT2A, MYC, MYLIP, NAMPT, NBL1, NEGR1, NFIA, NFIB, NFIL3, NFKBIA, NR4A1, NR4A2, NREP, NT5DC2, NTRK2, OGN, OLFML3, OST4, P4HA2, PDGFRA, PDK4, PDLIM7, PHLDA1, PI16, PLIN2, PLPP3, PNRC1, POSTN, PPP1R14B, PRDX4, PRNP, PROS1, PTGDS, PTGS2, PTMA, RASD1, RCN3, RGS16, RGS3, RRAD, RSRP1, SCARA5, SCPEP1, SCX, SDC1, SEC61G, SELENOP, SERPINF1, SERPING1, SERPINH1, SFRP4, SLC2A3, SNED1, SOCS3, SOD2, SOD3, SPARC, SPON2, SPRY1, SPTBN1, SRPX, SSC5D, SSR3, STMN2, SULF1, SULF2, TAGLN, TCIM, TFPI, TGFBI, THBS2, TIMP1, TIMP3, TNC, TNFAIP2, TNFRSF12A, TNXB, TPM1, TPM2, TPPP3, TSC22D3, TSPAN13, TUBB4B, TWIST1, TXN, TXNIP, YBX3, ZFP36, ZFP36L1, ZFP36L2, ZNF331

Column: 41467_2021_24110_MOESM7_ESM.xlsx-integrate_all_NF_all_KF_fib_con-genes
Caption: Pseudotime and RNA velocity analyses suggested that sC**4**  Supplementary Data 4
Genes (254): ABCC9, ACTA2, ACTB, ACTN1, ADAM12, ADAM33, ADGRA2, ADM, AKAP12, AKR1C1, AKR1C3, ANGPTL1, ANK2, APOD, ARID5B, ARPC1B, ARPC2, ATF3, BASP1, BDKRB1, BGN, BMP1, C11orf96, C1R, C1S, CALD1, CAVIN3, CCDC80, CCN1, CCN5, CCNL1, CD34, CD44, CDKN1C, CEBPB, CEBPD, CELF2, CFD, CFL1, CHRD, CILP, CLIC1, CLU, COL11A1, COL12A1, COL14A1, COL18A1, COL27A1, COL5A3, COL6A1, COL6A2, COL6A3, COL7A1, COL8A1, COTL1, CPE, CRYAB, CSRP1, CST3, CTSF, CTSH, CTSK, CXCL12, CXCL14, CXCL2, CYBRD1, DCN, DDAH2, DHRS3, DNAJB1, DUSP1, EDNRA, EGR1, ELN, ENO1, FABP5, FBLN1, FBLN2, FBLN7, FCGRT, FGF7, FGL2, FHL1, FLNA, FN1, FOS, FOSB, FTH1, FXYD1, FXYD5, GADD45B, GAPDH, GAS1, GAS6, GEM, GJB2, GPC1, GPNMB, GPRC5A, GREM1, GYPC, HES4, HSP90AA1, HSPA1A, HSPA5, ID1, ID2, IER2, IFITM3, IGF1, IGFBP3, IGFBP4, IGFBP5, IGFBP6, IGFBP7, IL11RA, IRF1, ISLR, ITGB1, ITIH5, JUN, JUNB, JUND, KHDRBS3, KLF2, KLF4, KLF6, LAMP5, LDHA, LGALS1, LHFPL6, LOXL2, LRRN3, MEGF6, METRN, METRNL, MFAP4, MFAP5, MGP, MICAL2, MIF, MITF, MMP11, MMP14, MMP2, MT1X, MT2A, MYH9, MYL9, NAV1, NDFIP1, NFIA, NFIB, NFIX, NFKBIA, NFKBIZ, NID2, NR4A1, NR4A2, NUPR1, OLFM2, OLFML2B, OSR2, OSTC, PALLD, PBX1, PDGFD, PDGFRL, PDLIM7, PERP, PFN1, PHLDA2, PKM, PLAC9, PLAGL1, PLAUR, PLOD2, PLPP3, PLTP, PMP22, PNRC1, PODN, POSTN, PPFIBP1, PPP1R14B, PRELP, PRNP, PTGDS, PTMS, PTN, RAB13, RAC3, REV3L, RGCC, RPL22L1, RPS2, RUNX2, S100A11, S100A16, SCX, SDC1, SDC2, SELENOP, SEMA3C, SERPINF1, SERPING1, SFRP1, SH3BGRL3, SLC16A3, SLIT3, SMOC2, SOD2, SOD3, SPARCL1, SPATS2L, SPHK1, SPON2, SRA1, SRPX2, SULF1, SVEP1, TAGLN, TAGLN2, TGFB1, TGFB1I1, TGFB3, TGFBI, TGFBR3, THBS1, TIMP1, TMEM208, TMSB10, TMSB4X, TNC, TNFRSF12A, TNXB, TPI1, TPM1, TPM2, TPM4, TSPAN4, TWIST2, TXNIP, TYMP, UGP2, VASN, VEGFB, WTAP, XG, ZBTB20, ZFP36, ZFP36L2, ZNF106, ZNF469
